Gene lists read by software from the paper's tables and supplementary files (Rummagene). Names were converted to human gene symbols, whatever the organism studied; row order is not kept.

Genes (6): C2 C3 C4A C5 C6 PSMD1
Column: 41378_2024_Article_792.nxml-Table_1-Topology

Paper: PMC11522492
